Source: Rummagene, which extracts columns of genes from supplementary tables. Genes are given as human symbols even where the study used another organism, and not in the table's order.

Genes (18): MAPK8, BRAF, PTK2, JAK3, ROCK2, ERBB2, IGF1R, MET, IRAK4, ALK, NTRK1, SYK, PIM2, GSK3B, CHEK1, CSF1R, LCK, RPS6KB1
Column: ijms-26-02157.nxml-Table_3-Kinase_Target

Paper: PMC11900317
